Paper: PMC5701377
Gene lists read by software from the paper's tables and supplementary files (Rummagene). Names were converted to human gene symbols, whatever the organism studied; row order is not kept.

Column: 13046_2017_Article_637.nxml--Symbol
Caption: the expression of 84 genes representative of 9 different biological pathways (listed in Table **1**)  Gene expression profiling after ID1 silenced in MHCC97H cells based on PCR arrayACLYG6PDBIRC3CASP2CA9EPOHMOX1IGFBP3IGFBP5SERPINB2TBX2SERPINF1
Genes (12): ACLY, BIRC3, CA9, CASP2, EPO, G6PD, HMOX1, IGFBP3, IGFBP5, SERPINB2, SERPINF1, TBX2
